Paper: PMC12652124
Source: Rummagene, which extracts columns of genes from supplementary tables. Genes are given as human symbols even where the study used another organism, and not in the table's order.

Column: genes-16-01295.nxml-Table_3-Gene
Genes (21): ACTN4, COL4A3, COL4A5, CRB2, DGKE, INF2, LAMB2, LMX1B, MYO1E, NPHS1, NPHS2, NUP93, OCRL, OSGEP, PAX2, PLCE1, PODXL, SGPL1, SMARCAL1, TRPC6, WT1
